Paper: PMC3134876
Gene lists read by software from the paper's tables and supplementary files (Rummagene). Names were converted to human gene symbols, whatever the organism studied; row order is not kept.

Column: onc201115a.nxml--Gene_symbola
Caption: we obtained four gene sets comprising eight genes on a significance level of 0.01 (**Table 2**)  Putative targets of miR-21 identified by gene set analysis of gene expression data from B-cell lymphomasPPP2R3BSSBP2SMARCA4PDCD4NCRNA00081DNMT1METAP2TCF3
Genes (16): ANP32A, ATP6V0D1, CFL1, CSDE1, DDX3X, EIF3I, EIF5A, HADHA, HDLBP, LTA4H, ME1, NUCLEOLIN, PEBP1, RACK1, RPSA, SOD1

Column: onc201115a.nxml--Gene_symbol
Genes (8): BBIP1, DNMT1, METAP2, PDCD4, PPP2R3B, SMARCA4, SSBP2, TCF3
